Paper: PMC12221585
Source: Rummagene, which extracts columns of genes from supplementary tables. Genes are given as human symbols even where the study used another organism, and not in the table's order.

Column: mmc1.pdf-1-Gene; mmc2.pdf-11-Gene
Genes (7): TCF4, TBP, ATXN1, DMPK, ATN1, PPP2R2B, AR
